Paper: PMC8548619
Gene lists read by software from the paper's tables and supplementary files (Rummagene). Names were converted to human gene symbols, whatever the organism studied; row order is not kept.

Column: fimmu-12-738521.nxml--Category
Genes (11): IL9, IL5, IL1RN, CCL5, IL4, IL17A, IL10, IL2, IL15, IL7, IL13
